Paper: PMC7190855
Gene lists read by software from the paper's tables and supplementary files (Rummagene). Names were converted to human gene symbols, whatever the organism studied; row order is not kept.

Column: 41389_2020_226_MOESM2_ESM.doc-0-Gene
Caption: Two groups were divided according to preoperative AFP levels: AFPlow group (AFP < **2**)  Supplementary Table 2
Genes (37): ACSL4, ATAD5, BLM, CCNB1, CCNB2, CDC6, CDK1, CENPK, CHD7, CIP2A, CNOT11, CSE1L, ENAH, EPPK1, ESF1, GAS2L3, H2AZ1, HELLS, KIF11, KIF20B, KNTC1, KPNA2, LAMA4, LRRC1, MAGED2, MCM10, MCM3, MCM6, NCAPG, NONO, OLFML2B, PABPC1, PCNA, PIGU, RBL1, TPX2, XPO5
